Paper: PMC9293816
Gene lists read by software from the paper's tables and supplementary files (Rummagene). Names were converted to human gene symbols, whatever the organism studied; row order is not kept.

Column: 432_2022_Article_4010.nxml--Name; 432_2022_4010_MOESM5_ESM.xlsx-overexpression-Unnamed_6
Caption: (Fig. 1) with minor differences, when comparing the gene expression (Fig. 3 and Table **2**)  List of genes expressed preferentially in cHCL compared to vHCLOverexpressed in cHCLFLT3DBN1AGERFCRL4ANXA1VPREB3CD38CXCR3MYBL1GCSAMSELLFASIL2RAFKBP11TXNIPZNF3CDK2AP1Overexpressed in vHCLCD83CD274FOSEGR1CRYMPDCD1LG2EBI3TNFRSF13B
Genes (16): CCND1, SEPTIN10, FGF2, AICDA, GAS7, CD180, EBI3, ITGAE, RECK, CHL1, FGFR1, LAIR1, CD19, FCGR2B, TTN, RGS13

Column: 432_2022_Article_4010.nxml--Genes
Genes (25): DBN1, FCRL4, VPREB3, EGR1, FOS, EBI3, CD274, CRYM, GCSAM, CXCR3, PDCD1LG2, TXNIP, IL2RA, CD83, AGER, ZNF3, FAS, FKBP11, SELL, FLT3, CD38, MYBL1, TNFRSF13B, ANXA1, CDK2AP1

Column: 432_2022_4010_MOESM3_ESM.xlsx-Feuil1-Unnamed_1
Caption: Supplementary file3 Table S2: Gene expression values pre-normalization (GEO Access GSE66425). The table shows gene expression values (numbers of mRNA molecules) for HCL, nMNC, and nB cell samples. Values for 290 genes and 9 housekeeping genes are depicted. (XLSX 58 kb)
Genes (283): CD79A, BUB1B, BCL6, ASPM, CCND2, LMO2, LTB, C3AR1, ITGAE, CD274, RPLP0, MTA3, SETX, CD180, CD79B, HLA-DMA, EPHB6, SELP, ADAM28, CCDC50, LCP1, SORL1, ABCF1, ANXA1, HDGFL3, MS4A1, E2F1, SIGLEC1, PIK3CD, FZD6, MAP2K2, HDAC9, TERT, FCER2, CD22, DNAJB1, AKAP13, CXCL12, CXCR5, FARP1, WNT3, RPL19, BMI1, BIK, TAX1BP3, FGF2, CNR1, PLK1, SMAD1, MALT1, CD70, ACY3, ID2, AICDA, CD19, NREP, ACTB, EPB41L2, KMT2A, MEF2C, BCL2L12, ITGA4, ZNF3, GNG11, GAS7, BIRC2, MNDA, PKIG, IL3RA, CD74, STAT4, PRKCB, ATR, BANK1, ADAM29, CCNF, CHIT1, NFAM1, GNRH1, ALOX5, BCL10, LGMN, SOX11, GUSB, CD69, DMD, JAM3, MAP3K11, FCGR2B, SPOCK2, DNMBP, SERPINA9, MYBL1, FASN, LAIR1, TNFRSF13C, RNGTT, P2RY10, COL9A2, FCRL4, CIITA, TNF, CD24, BLNK, RRM2B, CD82, FAS, GPNMB, FILIP1L, MXI1, LPL, CD83, TCF7, SFMBT1, TIMP1, UCP2, ITGB2, PAFAH1B3, MKI67, ROR1, TXNIP, PWWP3A, TGFBI, FOXK2, TNFSF13, S100A8, CD44, RASGRF1, EGR1, HMGB3, NUMA1, GPER1, FZD3, FCMR, BUB1, EIF3B, AGER, PAX5, SELL, TACC3, ATM, CDKN1A, G6PD, LYN, TFRC, EBF1, TRIP13, KLF1, TNFRSF13B, JUN, TGFBR3, RGS13, SPN, FOSB, LEF1, IFNGR1, REL, TPT1, TRAF4, HMOX1, IL6, TPP2, LILRA4, CD5, PON2, GMPS, RPS23, S100A9, AKT1, SLAMF1, FGFR1, IL2RA, ITGAX, TNFAIP3, GRSF1, BIN2, CRYM, POU2AF1, NR2F6, MME, CDK4, FCRL2, CEACAM1, FOS, CCND1, BLK, CXCR6, ITK, VPREB3, IGFBP4, UBE2C, IGSF3, JUNB, KLF11, PRDX1, MAP3K1, SYK, RAN, XBP1, CARD11, CD27, PIM1, PTPRJ, ING1, CSNK1E, CDK2AP1, RAPGEF3, TNFSF13B, PTPN7, CXCR3, TNFRSF17, ST14, MARCKS, CXCL8, FKBP11, NSA2, EBI3, CD40, TIMP4, MMP7, BCL2, TUBA1A, LGALS3BP, CUL4A, CD81, ZAP70, RARA, ZFP36, CD38, IL1B, TFEB, IRF4, DPP4, BTK, OSBPL3, B2M, FYN, LAMP1, TFCP2, RECK, MYBL2, BCL2L10, TOP2A, GSTP1, LDOC1, FLT3, TCL1A, IL24, YY1, CXCR4, MCPH1, CRY1, GFI1, DBN1, SETMAR, PRDM1, HSPB1, FMOD, MAPK9, MYC, TBP, MMP11, TTN, MECOM, NSD2, CD200, CTLA4, ATXN1, NLRP1, CCND3, CD160, CNN3, IL4R, PDCD1LG2, BACH2, CUL5, GCSAM, MUC1, CENPF, DNMT1, ABCA6, CHL1, PCNA

Column: 432_2022_4010_MOESM3_ESM.xlsx-Feuil1-Unnamed_2
Genes (258): ATM, GFI1, ITK, PKIG, GNG11, POU2AF1, ID2, LTB, E2F1, KMT2A, PTPN7, ATXN1, CD82, SLAMF1, RECK, HMOX1, TNFAIP3, CXCL12, EGR1, FCRL4, HMGB3, TRAF4, SYK, TRIP13, LGALS3BP, PLK1, AICDA, ITGAE, BIN2, BMI1, CD24, GRSF1, GNRH1, BCL6, NREP, MECOM, CD81, CCND2, HDGFL3, FOS, VPREB3, FAS, IL3RA, DNMT1, DNAJB1, AGER, FASN, JUN, TFRC, JAM3, ING1, UCP2, TOP2A, PCNA, JUNB, MARCKS, CD44, LILRA4, ACTB, KLF1, BCL10, CTLA4, PRDM1, TACC3, CD79A, STAT4, TCL1A, CUL5, GCSAM, IL1B, MAP3K11, BCL2L12, IL6, MCPH1, MME, YY1, GPER1, RAN, TFEB, UBE2C, CCDC50, NR2F6, CHL1, GUSB, CD83, CD200, MAP2K2, TAX1BP3, RARA, GMPS, BLNK, ZNF3, TERT, FCER2, TGFBR3, CCND1, BIRC2, MAP3K1, MEF2C, TFCP2, FOSB, ADAM29, TUBA1A, BUB1, CUL4A, OSBPL3, CD274, MYBL1, MAPK9, REL, DPP4, EPHB6, PAFAH1B3, TXNIP, ROR1, CRYM, BIK, CSNK1E, MOK, CD79B, XBP1, CD160, PDCD1LG2, TPP2, CHIT1, CDK4, TPT1, CD69, CENPF, ZAP70, CD180, PIM1, WNT3, LAMP1, CRY1, AKT1, TCF7, C3AR1, MYBL2, CD22, CDKN1A, MYC, LGMN, TBP, IL4R, FGFR1, RAPGEF3, CARD11, MMP7, FOXK2, MMP11, FYN, NFAM1, CD5, FARP1, PTPRJ, ADAM28, MNDA, LMO2, LCP1, FILIP1L, RASGRF1, SORL1, TGFBI, FLT3, SMAD1, FZD6, FMOD, RPS23, CNR1, ABCA6, PIK3CD, BTK, CXCL8, CCNF, MTA3, FKBP11, EPB41L2, IFNGR1, SPN, ALOX5, MUC1, HLA-DMA, CDK2AP1, CD38, RPLP0, ST14, AKAP13, SIGLEC1, LYN, RGS13, TIMP4, MXI1, CCND3, BUB1B, CIITA, LEF1, BANK1, ZFP36, S100A9, ASPM, TNF, ABCF1, CD27, RPL19, CEACAM1, GSTP1, GAS7, LDOC1, RNGTT, TTN, CXCR3, EBI3, HSPB1, ACY3, PON2, DBN1, LAIR1, B2M, GPNMB, ANXA1, SERPINA9, BACH2, CNN3, EBF1, FZD3, IGFBP4, CD19, CD40, PAX5, SETMAR, PRDX1, P2RY10, FGF2, DMD, NUMA1, BLK, RRM2B, BCL2, MALT1, NSD2, SOX11, ITGB2, CXCR5, KLF11, IGSF3, COL9A2, LPL, EIF3B, S100A8, TIMP1, CXCR6, SFMBT1, G6PD, ATR, IRF4, MKI67, CD74

Column: 432_2022_4010_MOESM4_ESM.xlsx-Sheet1-Table_S3_Genes_expressed_preferentially_in_normal_B_cells
Caption: Supplementary file4 Table S3: 137 Genes expressed preferentially in normal B cells. Comparing expression values of the 290 genes between normal B cell and nMNC cell samples, 137 genes were found to fulfill the criteria of preferential expression in normal B cells (expression level 3 20 counts, a 3 2-fold change difference in expression compared to nMNC samples, and a corrected p-value £0.05). (XLSX 11 kb)
Genes (73): CHIT1, CD81, BCL2, MYC, TRAF4, IRF4, P2RY10, TTN, SFMBT1, HLA-DMA, CD19, JUN, CXCR5, CD200, TACC3, AKAP13, RECK, LDOC1, CD69, CD180, DMD, RRM2B, CD83, CNN3, ACY3, AICDA, CD74, PKIG, MTA3, TCL1A, TBP, BUB1B, SETMAR, VPREB3, IL6, EBF1, BTK, LGMN, CD22, REL, SYK, PAFAH1B3, PAX5, TIMP4, BACH2, IGFBP4, POU2AF1, BLK, CD79A, FILIP1L, CARD11, MALT1, EPB41L2, COL9A2, FZD3, MCPH1, CD79B, CCND1, UCP2, CD24, EIF3B, MEF2C, CIITA, BLNK, RNGTT, ZNF3, ST14, BANK1, RPS23, MYBL2, WNT3, EPHB6, NREP

Column: 432_2022_4010_MOESM5_ESM.xlsx-overexpression-Table_S4_List_of_genes_expressed_preferentially_in_HCL_blood_samples
Caption: Supplementary file5 Table S4: List of genes expressed preferentially in HCL samples. List of genes expressed differentially in the 13 HCL samples compared to the nMNC and nB cell samples, fulfilling the following criteria: expression levels 3 20 counts, a 3 2-fold difference in expression, and a corrected p-value £0.05. a: Genes preferentially overexpressed in HCL blood samples compared to nMNC and nB cells. b: Genes preferentially underexpressed in HCL blood samples compared to nMNC and nB cells. (XLSX 14 kb)
Genes (59): CD22, BANK1, KLF1, PAX5, EBI3, CHL1, FCMR, LAIR1, CD79A, PKIG, CD19, BTK, FZD6, GAS7, BLNK, AICDA, PAFAH1B3, CCND1, BACH2, PWWP3A, FGFR1, CD180, TTN, TNFRSF13C, MS4A1, IL2RA, SEPTIN10, SYK, ACY3, LDOC1, ROR1, MEF2C, CD79B, CIITA, MMP7, FCRL2, RECK, ST14, EPB41L2, FCGR2B, TCL1A, EBF1, CD74, POU2AF1, DMD, SFMBT1, DNMBP, HLA-DMA, RGS13, BLK, SETMAR, CD40, CDK4, ITGAE, FGF2, EPHB6, HDAC9, CD200, CCDC50

Column: 432_2022_4010_MOESM5_ESM.xlsx-overexpression-Unnamed_3
Genes (34): MNDA, CD19, CDK2AP1, DPP4, FGFR1, ITGAE, CCND2, CD180, CD82, EBI3, SEPTIN10, ITK, ANXA1, CCND3, SPN, TGFBI, FGF2, AICDA, FCGR2B, RGS13, ITGB2, SORL1, ZAP70, CCND1, TTN, FLT3, CXCR3, TIMP1, CHL1, GAS7, GSTP1, ITGAX, RECK, LAIR1

Column: 432_2022_4010_MOESM5_ESM.xlsx-overexpression-Unnamed_7
Genes (80): MCPH1, ATR, CNN3, POU2AF1, FILIP1L, FCER2, GCSAM, CD81, CXCR4, ALOX5, ZNF3, NREP, IL6, PON2, MYC, RRM2B, TNFRSF17, FCRL4, KLF11, ADAM28, MARCKS, TIMP4, JUN, CXCR6, EBF1, CRYM, SIGLEC1, CD83, SPOCK2, PAX5, JAM3, CXCL8, MXI1, TNFRSF13C, TFRC, TPP2, BACH2, IL1B, BUB1B, REL, GNG11, CD38, DMD, TNFAIP3, TRAF4, IGFBP4, PRKCB, VPREB3, IL4R, IRF4, CD40, NLRP1, LGALS3BP, JUNB, TNFRSF13B, LYN, CD70, CD69, CXCR5, CD24, LTB, BCL10, CDKN1A, FOS, BIRC3, EIF3B, MME, MOK, PIM1, WNT3, IL24, BIRC2, ZFP36, TACC3, BIK, MAP3K1, MYBL2, BCL6, FZD3, BLK
